Paper: PMC11565258
Source: Rummagene, which extracts columns of genes from supplementary tables. Genes are given as human symbols even where the study used another organism, and not in the table's order.

Column: JEX2-3-e70021-s006.xlsx-Supplementary_Table_4-Unnamed_1; JEX2-3-e70021-s006.xlsx-Supplementary_Table_4-Unnamed_81; JEX2-3-e70021-s006.xlsx-Supplementary_Table_6-100K_17K_EV_protein_abundance_ratio_calculated_by_2_100K_-_17K_abundance_values_-_supplementary_table_4_proteins_in_all_samples
Genes (196): COL1A1, EPS8L2, YWHAQ, WDR1, SLC12A2, S100A11, PRDX6, GNG12, DCXR, HSPA1B, DDAH1, EEF2, AHCY, MSN, ACY1, ATP6V1B2, CAPN5, GFAP, LMAN2, KRT8, RNH1, TAGLN2, BASP1, S100A6, ANXA4, AHSG, KRT10, BROX, CTSB, RAB7A, GOT1, CBR1, ALDOA, CRYL1, USP5, PTGDS, FLOT1, CTSD, GAA, PPIA, SPTAN1, SLC44A2, GCN1, ANXA1, RPS27A, ACTN4, ACTB, AMBP, DSTN, KRT2, MYOF, YWHAE, GGH, IQGAP1, PDCD6IP, FGA, HSPA8, APOD, VIM, MARCKSL1, ACTG1, RDX, A2M, GGT1, ANXA11, GPRC5B, TKT, ASAH1, CSTB, VCL, ATP6V1H, TPI1, AKAP13, GNAS, LDHA, PGLS, CDC42, ANXA2, MYH9, MYH10, YWHAB, ANXA5, KNG1, ANXA7, GNA11, HSPA2, TF, ARPC4, KRT1, FN1, STOM, FLOT2, JCHAIN, PLCD1, ENO1, ATP1B1, EHD4, RAB5C, MBP, CD59, YWHAZ, SDCBP, SERPINA5, GNAQ, CTTN, ADH5, AKR1B1, AHNAK, IDH1, LDHB, MAL2, CNDP2, CANX, AKR1A1, APOA4, KRT19, EPS8, UBA1, COL3A1, VAT1, ATP6V1C1, CMBL, C3, CHMP4B, GPI, RNPEP, APOE, CAPG, PRSS1, KRT9, PGK1, HSP90AA1, CALM3, APOA1, GSN, CNP, H1-5, ALDH9A1, HPX, CLIC1, TMSB4X, CLTC, FGB, HSP90AB1, PEBP1, TPP1, ARPC1B, HSPB1, CLU, ATP6V1A, ATP1A1, HBA1, ALB, HSPA5, PODXL, SPTBN1, APOB, LAMP1, KRT5, CA2, SDC4, COL1A2, VTN, DBNL, GAPDH, ATP6V1E1, SNAP23, SERPINA1, MME, PFN1, GNB2, PLEC, S100A8, DYNC1H1, PRDX1, ANPEP, AZGP1, CAT, NHERF1, TTN, GDI2, COL6A1, MASP2, STXBP2, ITIH4, ANXA6, TMEM256, CFL1, FTH1, CAPZA2, EZR, S100P, DPP4, FGG, ASS1, PKM

Column: JEX2-3-e70021-s006.xlsx-Supplementary_Table_4-Unnamed_83
Genes (477): RALB, COL6A3, SHMT1, GOT2, CKB, PIGR, SVIP, STX7, ADAM10, CPM, PEPD, APPL1, KIF5B, CCT8, GSTO1, CIB1, STK24, FKBP4, CAPZA1, PCBP1, CTDSP1, CD81, ARF5, PLCB3, MYH14, RAN, NSF, UFM1, VPS35, NIBAN2, RASAL1, PTTG1IP, DST, RPS16, ACLY, GPX4, PSMA5, EXOC4, WASL, POGLUT1, MYL6, ATG3, EIF4G1, MYO1D, GNAI3, HEBP1, ALDH3B1, BCR, DNM2, PRPF8, HNMT, MAPK1, SERINC1, DBI, TTR, RALA, CD2AP, HIP1R, SLC2A5, VPS4A, PGLYRP1, PGAM1, CR1, AKAP12, NCKAP1, LAMP2, KLC1, PSAP, RAB1B, VAMP2, ACTN1, USP14, NIT2, SBDS, CCNY, NAPG, KTN1, SPTA1, LPA, SND1, RAB5B, NPC2, MVP, RHOC, LRRC47, DAG1, SMAD5, VPS28, ACTR3, SPAG9, PITPNA, HINT3, GNB1, RNASE2, GNAI1, RIPOR1, CTSC, PSMC3, VAMP8, IST1, PDXK, TTYH3, BRK1, NAPRT, SPAG1, FKBP1A, GNG7, TMEM192, ARF6, DHX8, LYPLA1, G6PD, CAPZB, PRDX2, NFASC, DDT, HEBP2, CAND1, RRAS2, SNX27, MFGE8, CD14, ACP2, STIP1, CSE1L, COMT, CRK, HSPA9, PSMC4, QPRT, OTUB1, VCP, MTHFD1, GLO1, CARMIL1, EIF3A, LGALS3, IMMT, NAGK, ATP5F1A, PTPN23, TUBA4A, GRN, CAPS, LGALS1, GDI1, VPS36, ARL15, EML2, CYFIP1, PTGR1, TSPAN6, CALB1, TKFC, PI4KA, SERPINC1, FBP1, ALAD, CAPN1, GSTP1, LRP2, LGALS8, QDPR, RAB5A, RHOA, HRG, MYL12A, PGM1, PLS3, CNTN1, EEF1A1, RAC1, UEVLD, GIPC1, PSMA7, ACTR2, CAST, GALM, IDH2, LGALS3BP, BAIAP2, ABHD14B, TOM1L1, ATP6V0A1, LRG1, GSTM3, FLNA, HP, ZC3HAV1, TSTD1, PSME1, AQP1, VAMP3, ATP6V1D, GC, RIDA, PARK7, ECHDC1, LTF, RHOG, CUL3, SKP1, ARPC2, EHD1, TBC1D10A, FLNB, ST13, SLC15A2, SOD3, MYO6, ARHGDIB, MAN1A1, ARHGAP1, YKT6, MYO1C, EFEMP1, MOB1B, CD44, CHMP2A, RAB11FIP5, GGACT, SERBP1, CCT3, ITGB1, MELTF, OLA1, PRKAR1A, HSPG2, ACO1, SH3BP4, ENPEP, MDH1, VPS37B, CHP1, CD9, ADRM1, GRB2, YES1, DPP7, PAFAH1B2, CNN3, OSBP, AK1, NDRG1, VPS18, TSG101, MIF, RAB14, GLB1, DIP2B, PPP1CB, PDXP, NHERF2, ARHGDIA, CD63, GLIPR2, SOD1, DPP3, SRI, CRYAB, TFG, CTSA, GLRX, CPVL, GNA13, RRAS, PTPN13, BKGD, NME2, HGS, IQGAP2, HSP90B1, CAP1, MGAM, SYK, NAGLU, MDH2, PDCD6, PFKL, SCARB2, QPCT, SCPEP1, HSPA12A, PCMT1, TSN, SLK, RP2, EFNB1, BDH2, SYTL2, CHMP1B, ARPC3, PDIA3, RAB8A, CA4, ITIH2, PNP, DNPEP, TXNL1, TMBIM1, GRHPR, ATP6V0D1, CPNE3, ALDH1A1, CCT5, CCT2, RAB10, GNS, MINDY1, YWHAG, STXBP1, CCT4, CEACAM1, PLG, ABCB1, EEF1G, CHGB, NONO, OLFM4, ANXA3, EPB41L1, STX3, SNX18, PFN2, TCP1, SELENBP1, GNAZ, ANKFY1, ITCH, RAB8B, ENPP6, TOLLIP, ACAT1, LANCL1, CAPN2, GLTP, SORD, TJP2, KRT14, PGD, CRIP2, BCAM, ALDH7A1, HLA-DRA, PFKM, CYRIB, DARS1, SNCG, PTPA, GLOD4, RAB2A, RAP1GAP, PALS1, PRKCD, PTPRJ, ACSL4, EPHX1, CAPNS1, PTPN6, TXN, CHMP2B, AP2A2, MYO1B, RPLP0, PRKCA, ITM2B, CDC42BPB, OXSR1, LTA4H, UBE2V1, ARSA, SEMA5A, DEFA3, ALDOC, PSMB1, ARPC1A, ATP6V1G1, F11R, PHGDH, GPD1L, CP, BBOX1, PAFAH1B3, ARF4, SRC, SNX9, RAB35, PAK4, VPS25, TLN1, SPP1, S100A9, CRYZ, RTCB, STK39, ATRN, APOL2, AGT, GNG5, SERPINB6, PRNP, PHPT1, RAB23, THBS1, CALD1, LAMTOR1, FABP3, FSCN1, SCAMP1, UCHL1, VPS4B, CRYM, PRKDC, UGP2, SEPTIN2, MARCKS, BLMH, CAD, MVB12A, COL4A1, UBL3, GNAI2, PABPC1, VDAC1, PKN2, PSMD2, MAP2K1, CFL2, SCRN1, LASP1, VPS13C, DDAH2, CRB2, RHOB, CRABP2, GSR, HRAS, ARRDC1, AARS1, LRP1, SH3PXD2A, CD55, LYN, ALDH1L1, P4HB, PYGB, CHMP5, SIRPA, SH3KBP1, CAPN7, TSPAN8, WBP2, SERPINB1, PCBP2, PLSCR1, SEPTIN9, HNRNPU, TXNDC17, CHMP4A, SPTB, APEH, ACTBL2, RTN4, EIF6, PEF1, DPP6, RAB21, PLCG2, CADM4, CCT6A, ARHGEF37, PPP2R1A, H4C1, LHPP, TWF1, AIDA, THY1

Column: JEX2-3-e70021-s006.xlsx-Supplementary_Table_4-Unnamed_85
Genes (6): LAIR1, ATP6AP1, VASN, KRT18, SERPINA3, KPNB1

Column: JEX2-3-e70021-s006.xlsx-Supplementary_Table_5-GBM_Pre-OP_100K-uEV_vs_17K-uEVs
Genes (325): RNPEP, TKFC, DCXR, FN1, SORD, ATP5F1A, VAT1, COPA, ANXA7, PRSS1, APOE, YWHAB, S100A9, S100A6, DYNC1I2, KRT5, CLU, MGAM, CAPZA2, LGALS3BP, EEF1A1, LAMP1, PEBP1, PRDX1, CA2, PODXL, UGP2, COL6A1, HRG, ALDOC, PGLYRP1, PRPF8, HNRNPA2B1, HSP90B1, ATP6V1B2, HIP1R, MYL6, MYH10, WDR1, EPS8L2, FLNB, CCT3, RPL18, LMNA, CNDP2, BKGD, APOD, ATP6AP1, FGB, S100A11, AKR1B1, HDLBP, ANXA1, PSMD1, PPIA, ALB, CCT4, SLC4A1, SCRN1, VDAC2, SPTA1, CD59, NAGK, LRP1, STXBP1, FTH1, TP53I3, PHPT1, USP5, LAMP2, SLC44A2, CNP, DCD, KRT9, GC, GLO1, KRT2, OTUB1, COL3A1, KRT8, ACLY, GIPC1, H4C1, SHTN1, MYOF, CLTC, ACTN4, JCHAIN, PFN2, TPP1, UBA6, RPL7, ANXA5, TMEM256, HSPB1, TKT, ANPEP, ATP6V0A1, ANXA2, GSTM3, GNAQ, STXBP2, HSPA5, PGK1, ITIH4, KNG1, MBP, PLEC, SELENBP1, CANX, STOM, PLCD1, GAA, TBC1D10A, CAPNS1, PSMA3, CCT6A, VPS26A, CAP1, MME, GNA11, AARS1, DDAH1, GOT2, MPO, PDCD6IP, CKB, CTSB, PKM, CAPN5, S100A8, ANXA11, S100P, YWHAQ, YWHAZ, FLOT2, LMAN2, ALDH1A1, CAPG, BDH2, JUP, IDH1, RAB5C, FASN, AKR1A1, CRYM, EPS8, CAT, FCGBP, HSP90AB1, FGG, LDHA, AHSG, RAB10, ASS1, DBNL, KRT10, PRDX2, FLOT1, SPAG9, MYH9, ADH5, CTTN, ANXA4, GSN, GFAP, CRYL1, KPNB1, HADHB, GAPDH, MARCKSL1, C3, SDC4, LDHB, MIF, UBA1, VIM, EEF2, MYO6, COL1A1, CCT2, GNAS, APOA1, EZR, MSN, CALM3, PTGDS, VASN, EPRS1, GCN1, MAL2, RAB14, RAB7A, SNAP23, AMBP, ENO1, RPS27A, MASP2, TTN, ATP6V1C1, SERPINA1, ATP1B1, H1-5, APOB, ARHGDIA, MAN1A1, SERPINA5, ALDOA, ACTG1, SPTBN1, TPI1, FGA, PRDX6, A2M, ATP6V1E1, CTSD, CMBL, GDI2, KRT19, ANXA6, IQGAP1, ACTR3, COL18A1, ACO1, CSTB, CALB1, AP2M1, SPTAN1, CFL1, PFN1, CDC42, KRT1, PGLS, APOA4, GNG12, HUWE1, HSPA2, NPC2, YWHAE, GGH, CLIC4, HSPA1B, ACTB, AGT, TUBB4B, CBR1, DST, B2M, SERPINA4, SLK, DYNC1H1, GPRC5B, COL1A2, ALDH9A1, VDAC1, SDCBP, ATP1A1, RNH1, ABCB1, SBDS, SERPINF1, EHD4, BASP1, TF, ATP6V1H, GLOD4, VTN, PI4KA, TJP2, SLC12A2, TCP1, CD9, PHGDH, CCT5, CD2AP, YWHAG, TAOK2, THOC2, ACTR2, SERPINA3, GDI1, AHCY, NDRG1, ATP6V1A, ALDH7A1, GNB2, ATIC, AHNAK, PDIA3, ARPC4, CLIC1, HSPA8, DSP, NHERF1, NAPRT, PDIA4, ASAH1, HSP90AA1, VCP, GOT1, RDX, VCL, AZGP1, HPX, DPP4, PCMT1, RPS16, RRAS2, PFKL, AKAP13, BROX, NXF1, MDH2, HBA1, WARS1, MYH14, TMSB4X, TAGLN2, GPI, CHMP4B, DSTN, GGT1, ARPC1B, KIF5B, ACY1

Column: JEX2-3-e70021-s006.xlsx-Supplementary_Table_5-GBM_Post-OP_100K-uEV_vs_17K-uEVs
Genes (341): GC, CCT5, CCT8, PTPRJ, ALB, SNAP23, PCMT1, YWHAE, ATP6V1H, TTN, KNG1, LDHB, LAMP1, APOE, PFKL, CAPN1, MYO1B, FLNA, SPTBN1, HSPB1, CRIP2, MYO1D, GAA, CAPG, MYH14, KRT14, SLC12A2, EHD4, SERPINA1, APOD, SHMT1, ASS1, TAGLN2, CPNE3, ALDOA, S100A11, MTHFD1, MARCKSL1, FABP3, CRYL1, LRP2, F11R, AHNAK, CTSB, ANXA4, FSCN1, HSPA8, TF, CAPN5, ANXA5, HSPA1B, HSPA2, CHMP4B, USP5, PPP2R1A, CMBL, GNAI1, ACTN4, RPS27A, PRSS1, DPP4, ATP6V1E1, PRPF8, CHGB, ANXA2, OXSR1, GCN1, PFN1, H1-5, CA2, HSPA5, PHGDH, VWF, LRG1, LMAN2, PDCD6IP, GNB2, SFPQ, RAB21, CTSA, RAN, SCPEP1, MDH1, PKN2, EEF2, PPIA, PEBP1, VAT1, CD47, GOT1, ARPC1A, ARHGDIB, ACO1, GNS, ATP6V0D1, MYH10, ATP1B1, TSG101, S100A6, TSTD1, ALDH9A1, ATP6V1C1, TPR, SLC4A1, MVP, FLOT2, TLN1, NDUFS1, KIF5B, CTSD, BASP1, PLG, CLTC, PDIA3, COL6A1, KRT10, AARS1, GNAQ, TXNDC17, TPP1, CLU, KRT1, DCD, ARRDC1, TOLLIP, GNB1, STXBP2, CA4, SERPINC1, VCP, PRDX6, DDAH1, CAT, TNC, CSTB, HSPA9, GNAS, SLC44A2, ANXA3, TMSB4X, MSN, FGG, NHERF2, CARMIL1, AKAP13, PLCD1, RAB5B, GAPDH, RAB14, CAP1, SDC4, HP, STIP1, TKT, NEFM, RTN4, LYPLA1, FGB, EFEMP1, SPTA1, GFAP, PRKCA, CLIC1, CNDP2, AKR1B1, JCHAIN, AHSG, SOD1, HTT, PARP1, PTGDS, GSN, CAPZB, MAL2, GRB2, KRT9, UGP2, PODXL, CRYZ, AMBP, MYH9, C7, ANXA1, ARHGDIA, AZGP1, HSP90AB1, PLEC, GLTP, SDCBP, CNP, NAGLU, NSF, S100P, PDIA4, KTN1, UCHL1, CD44, ACTB, SPP1, IDH1, KRT19, ANPEP, GNAI3, KRT2, DST, TPI1, CDC42, YWHAZ, GGT1, RNPEP, HPX, DYNC1H1, RAB7A, CAPS, GNA11, MYOF, ITIH4, EPS8L2, ATP6V1B2, MBP, APOA1, ANXA6, RALA, GLRX, TCP1, APOB, FLNB, HSP90AA1, NUP93, C3, AHCY, A2M, VIM, MGAM, HEBP1, TKFC, GGH, RDX, HUWE1, CBR1, PARK7, DSTN, CCT3, PLS3, UBA1, MME, LDHA, STOM, CAND1, HBA1, S100A8, CFL1, ALDH1L1, COL3A1, CANX, RAB8A, PKM, FTH1, HNRNPM, MARCKS, AKR1A1, PPP1CB, ANXA11, DBNL, GDI2, KRT5, CD59, ARPC1B, GPI, CAPZA2, CFH, GPRC5B, TTR, SERPINA5, GOLGB1, ENO1, FLOT1, EPRS1, NEFH, KRT8, COL1A2, PGLS, ANXA7, DCXR, SLK, ACTG1, NIBAN2, RP2, BROX, VCL, KRT18, GNG12, LAIR1, MASP2, PGK1, STK24, YWHAB, HSP90B1, IQGAP1, GOT2, BAIAP2, COMT, DEFA3, WDR1, ATP1A1, VTN, EPS8, LPA, FN1, CALM3, FGA, CPVL, RPS8, EZR, CD55, RAB5C, NHERF1, DUSP3, MYO6, PGM1, RANBP2, SPTB, TMEM256, PRDX1, YWHAQ, APOA4, NDRG1, ASAH1, SPTAN1, PCBP1, ATP6V1A, COL1A1, RNH1, IGLL1, ADH5, CPM, PHPT1, IMMT, ACY1, CTTN, ARPC4

Column: JEX2-3-e70021-s006.xlsx-Supplementary_Table_5-GBM_REC_100K-uEVs_vs_17K-uEVs
Genes (577): RHOG, PLCG2, GK, EEF1G, PLEC, MARS1, AHCY, CHP1, MGAT1, PALS1, ALDH3B1, PSMA1, UCHL1, CPVL, EXOC4, HERC1, ATP6V0C, MYH9, RHOA, TJP2, CHMP1B, GPD1L, ANXA2, LRG1, GPI, ARPC4, S100A6, C3, SLC12A2, HRG, MYO1C, CTSB, VPS18, RAB10, SNX2, CORO7, GART, PCMT1, FABP3, ANXA4, PGLYRP1, EPS8, TAGLN2, FLNB, PRDX2, CHMP5, CANX, SERPINA4, HERC2, PGLS, HP, ANXA7, CCT3, ALDH1L1, KRT18, MAPK1, SULT1A1, VAT1, COL4A2, LYPLA1, SNX18, SPTBN1, WDR1, PRKAG1, PYGB, NAPRT, HSPB1, ACTN4, YWHAZ, STIP1, TMEM109, CAT, RAB14, CDC42BPB, TSTD1, VCL, S100A8, GPX4, CKAP4, SPAG9, CR1, CHMP2B, GALK1, CRYL1, FBN1, CCT4, GATM, RAB21, PLOD3, CBR1, PRDX5, RPL18, PFN1, GOT2, ACE, CD58, UBR4, CHGB, SDC4, RP2, RABGGTA, AZGP1, GLG1, RPLP0, RPS9, GANAB, SLC2A5, THY1, RALA, CA1, GNAS, ARPC1B, DDT, ARL15, CPN2, AKR1A1, PTER, SMG1, ANXA1, ARHGAP18, NBAS, ALB, SCIN, ANPEP, ARHGDIA, MARCKS, CLIC1, PSMA5, MME, BROX, SRC, USP5, ANK2, SLC2A13, GLOD4, EZR, MAL2, ANXA6, MAN1A1, RPS3A, SLC44A2, VDAC3, GNAI1, GSTM3, YWHAB, CAPNS1, UACA, NNT, CD44, PRDX1, ATP6V1G1, ANK3, PFKP, TXNDC17, NCKAP1, AXL, TTR, TMSB4X, PRKDC, AGRN, PEF1, ATM, COL1A2, DTX3L, NUP93, LTA4H, APCS, S100A11, SIRPA, ATP1B1, COX4I1, KRT2, DYNC1I2, SRRT, ANKS1A, EPB41L1, BLVRA, H1-5, PARK7, PHGDH, GAA, MYO1D, LAMP1, LGALS3, NEFH, PGK1, RPS14, MYH10, ADH5, STXBP2, PSMD6, PCNT, GFAP, PODXL, HSPD1, PLG, PEBP1, ANXA11, ARF5, NONO, CNDP2, ASS1, HPX, MOB1B, CAPN2, TWF1, RPS8, PTPRS, GFPT1, GPRC5B, PFKL, MYH14, SBDS, NAGK, PLS3, GNB1, LRP1, ATP6V1D, CAPZA2, H4C1, TKFC, ACLY, PTGDS, GDA, DPP6, IQGAP1, ABHD14B, PTPRJ, ACTR2, GCN1, IGFBP7, HSPA2, CTSG, TF, B2M, MASP2, ARF3, BDH2, OXSR1, RAB7A, AKR7A3, DHX8, SORD, PPP1CB, MAP4, CA4, EPS8L2, ATP6AP1, MXRA8, TSPAN8, NPEPPS, GOT1, SHMT1, SPTB, LDHB, RRAS2, DUSP3, NHERF2, RPL13A, SNAP23, KRT5, ARHGEF10L, ASL, SRI, ATRN, COL3A1, UBL3, HSP90AB1, HSPG2, CFB, FLNA, CAND1, AHNAK, PRSS1, SLC3A2, KTN1, WASL, CTTN, NAPG, GNG12, ATP6V1E1, EML1, GPX1, GCC2, PI4KA, CHMP4B, SERPINA1, SDCBP, CLU, PSMC6, GBE1, S100A4, RIDA, MDH2, LAMP2, ARSF, EEF2, HADHA, GIPC1, S100P, ACTG1, ALDH7A1, CDC42, KRT9, PGD, LMAN2, APOD, HSPA1B, ENO1, FTH1, AKR1B1, MACF1, SHTN1, MBP, RAB2A, SERPIND1, GGT1, LASP1, HEBP1, RALB, ALDH9A1, RAB8A, KRIT1, OTUB1, FGG, CFL1, ANO6, PLCD1, CCT6A, CSPG4, YES1, CSTB, PRKCA, LAP3, KRT14, RPS27A, PCYOX1, TBC1D10A, PACSIN2, GDI2, RAB5C, AHSG, PSMD2, ATP1A1, STOM, USP14, ATIC, SPTA1, CTSA, ITIH4, HK1, RRBP1, GNAQ, TOLLIP, CFH, PDXK, DDAH1, EML2, HSPA9, SCPEP1, YBX3, PRNP, KRT10, GNA11, THBS1, APOA1, MTHFD1, ADIRF, HRNR, YWHAE, FBP1, ALPL, RANBP2, ASAH1, CD55, ARF4, TNC, THOC2, SERPINB1, CAPG, OSBP, AIF1L, GC, RPL29, VPS4B, MARCKSL1, RCN1, DDAH2, A1BG, TUBB4B, HSPA5, DBNL, CAPN1, TPP1, RPL3, QPCT, ABCB1, EHD4, YWHAG, CALB1, RAB5A, VASN, HSP90AA1, PFN2, EIF5A, KRT19, PCBP1, AMBP, CAPS, APP, TSG101, HNRNPU, VAPA, VDAC1, ALDOA, GNAI2, CNP, EEF1A1, ATP5F1A, MIF, NHERF1, DPP4, GRB2, IST1, KRT1, CMBL, CRYAB, MCM3, ALDH1A1, CALD1, ACAA2, PKM, SOD1, RMDN3, GNG5, COL6A3, CCT5, APOE, DSTN, HIP1R, CKB, PDCD6IP, GSTP1, NRCAM, RDX, MYO1B, TOM1L1, CTSD, SCCPDH, PFKM, F2, UGP2, FKBP4, GAPDH, HNRNPM, LPA, CLTC, GNAI3, IL18, DIAPH1, S100A9, HBB, TOM1L2, FN1, GNA13, NIBAN2, COL1A1, STK24, FH, TMEM256, DCXR, GSN, XRCC5, SELENBP1, TPI1, CAPN7, P4HB, TCP1, SPP1, ATP5F1B, SMCHD1, LAMA5, STXBP1, TTN, CCT8, MDH1, COL6A1, BAIAP2, FGB, CAB39, ANXA3, MYOF, MSN, TIPIN, ACTB, ACP2, MAN2A1, DST, ACTR3, YWHAQ, ANXA5, A2M, ACO2, IGLL1, IDH1, PPIA, ITM2B, PRDX6, CAPN5, DLST, CALM3, VTN, NAGLU, APOA4, PDCD6, COL18A1, SERPINA5, KNG1, TXN, KRT8, NDUFB10, AKAP13, GGH, CSDE1, ATP6V1A, DNASE2, HBA1, IQGAP2, UBA1, SERPING1, FLOT1, RPS20, CSE1L, ATP6V1H, CD9, BASP1, FGA, CA2, HDLBP, CNTN1, RPS6, RNPEP, ACY1, VAMP2, ATP6V1B2, BPTF, CD59, COPA, LDHA, YWHAH, BLVRB, ATP6V0A1, RAB35, KPNB1, TSN, VIM, ALDH5A1, SPTAN1, RAB5B, FLOT2, ARF6, JCHAIN, MATR3, ATP6V0D1, ATP6V1C1, HSPA8, SERPINA3, SCRN1, CAPZA1, RNH1, CPNE3, APOB, TKT, DYNC1H1, GNB2, PPM1A, PRKCD

Column: JEX2-3-e70021-s006.xlsx-Supplementary_Table_5-Healthy_control_HC_100K-uEVs_vs_17K-uEVs
Genes (463): CYFIP1, YKT6, NHERF1, GLB1, GIPC1, AZGP1, SND1, DYNC1H1, SNAP23, RAB5A, MYO1D, GPI, ATP6V0D1, ATP1B1, SLC25A3, SH3PXD2A, CCT6A, GNA13, TOM1L2, ATP6V0C, CAPG, HRG, YES1, TMSB4X, GNAQ, SORD, KRT5, TWF1, NPEPPS, TLN1, CNDP2, ARRDC1, GLOD4, RPL13A, VPS13C, PSMA1, TOLLIP, GDA, DSTN, CBR1, VPS4A, DIAPH1, ARHGDIB, FTH1, BBOX1, SPAG9, TF, COL1A1, CD9, PI4KA, RHOG, VAT1, EML2, EIF3A, RAB5C, AHCY, RAB10, DDAH1, APOA4, SDC4, SRC, ADH5, CRYM, PGK1, TKT, PAFAH1B2, B2M, NHERF2, S100P, TSG101, BDH2, PLS3, TBC1D10A, SOD1, GSR, ARL15, FABP5, ANXA7, RTN4, RAB8A, CD55, RAB21, CCT8, HSPB1, MDH1, ANXA2, RNPEP, FASN, YWHAG, KRT8, UBA1, APP, NCKAP1, CLU, NDRG1, SERPINA5, COL6A3, SNCG, GFAP, ATP6V0A1, VIM, LAMP1, CHMP2B, CMBL, EEF1A1, HEBP1, MGAM, OXSR1, CPNE3, MPST, DARS1, GSPT1, SMC1A, H1-5, PGM2, CHMP5, LMAN2, SPP1, ITM2B, GGT1, MYOF, HBB, LDHB, NONO, MIEN1, PRDX2, SHTN1, HINT3, CALB1, CAPZA1, CLIC1, SCPEP1, CSTB, KRT1, PKM, PEF1, ATP6V1A, PDIA3, LTA4H, PCYOX1, CTSB, PFKP, SERPING1, CKB, PRSS1, EEF2, LHPP, LTF, THY1, PLG, BAIAP2, CAPZB, KRT14, GAPDH, MYH10, LRP1, GGH, RNH1, KRT18, HSP90B1, RMDN3, CAT, PLIN3, CAP1, MYH9, EFEMP1, UGDH, ACY1, ANXA5, SLC12A2, CALM3, ARPC2, UBL3, GM2A, IGLL1, PARK7, LASP1, APOB, CPN2, COL1A2, EZR, USP5, AQP1, VCL, ATP5F1A, CHGB, JCHAIN, PODXL, VDAC2, LPA, RHOA, UEVLD, HINT1, PFN1, KRT2, ARF6, AK1, CD44, EHD1, LAIR1, VASN, TMEM256, DDAH2, MYO1B, NAPRT, YWHAQ, TSTD1, GNS, STX3, ARPC1B, IGSF8, RALA, FLOT2, CAPN1, HPX, CAPS, GNAI1, CAPN7, MVP, FGB, HSPA5, YWHAZ, CD59, CAPN5, CA2, MASP2, YWHAE, DEFA3, SPTAN1, GNB1, QPCT, GDI2, GCA, FN1, GALK1, SHMT1, GNA11, VPS35, PGM1, DAB2, GOT1, PDCD6IP, CDC42, SERBP1, SERPINA3, GSTM3, TOM1L1, FGG, ALB, GPX4, FLNA, BLVRB, UCHL1, FGA, CAB39, HSPA1B, AKAP13, DCXR, LGALS3BP, SCIN, PTPRJ, GALM, CRYL1, AP2M1, SRI, ABCB1, BKGD, CTSA, PRDX1, ARF3, BRK1, GAA, CHMP1B, PSMA7, ANXA6, LAP3, RDX, SPTB, HSPA2, H4C1, TPP1, LAMP2, CAPNS1, ALDH9A1, COL6A1, DBNL, SDCBP, GNG12, SERPINA1, SLC44A2, SLC2A5, EHD4, RASAL1, MYO1C, SRRT, EPS8, MTHFD1, HSP90AA1, TXN, KIF5B, ATRN, ANXA4, PLSCR1, CTSD, TXNDC17, LRRC57, DPP4, GNB2, IST1, WASL, CC2D1A, AGT, SIRPA, S100A8, GGCT, ASAH1, DDT, ATP6V1C1, MPO, CRYAB, PFN2, LYPLA1, GNAS, STXBP1, AHSG, COL3A1, MME, PTER, FABP3, ANXA1, AIF1L, NID1, CAPN2, RRAS2, SLK, STOM, IQGAP1, ARF4, CANX, RAB7A, CRYZ, LRG1, OLA1, GLTP, AKR1A1, PRNP, CHP1, PSAP, COL4A1, TTN, VTN, CD58, MSN, PGLS, AKR1B1, ATP1A1, ENO1, HSPA8, AMBP, ACTN4, MARCKSL1, CA4, KPNB1, HBA1, BLVRA, APOE, STK24, ATP6V1E1, GPX1, VPS28, MAL2, GSN, C3, ACTR2, CLIC4, ALDH1L1, GPRC5B, PALS1, S100A6, LGALS1, VPS25, PDCD6, MAN1A1, PEBP1, NIBAN2, GNAI2, LGALS3, PTGR1, GRB2, ARHGAP1, PRDX5, MARCKS, PLCD1, PTGDS, S100A9, RPS27A, ANXA3, YWHAB, WDR1, APOA1, VDAC1, ANXA11, CHMP4B, MBP, PCBP1, RAB5B, CTSZ, CTTN, FKBP1A, ALDOA, IDH1, KRT10, TAGLN2, ATP6V1G1, ASS1, CFL1, ANPEP, TTR, CAPZA2, AHNAK, APOD, A2M, ARPC4, KNG1, LAMTOR4, PLEC, ACTG1, SRRM2, VCP, SNX18, STXBP2, BROX, CNP, ATP6V1D, GCN1, S100A11, FLOT1, PPIA, LDHA, ITIH4, HSP90AB1, SELENBP1, ACTB, MIF, NAGLU, EPS8L2, ATP6AP1, MYO6, GNAI3, TPI1, ATP6V1H, PPP1CB, TXNL1, CLTC, PRDX6, KRT19, BASP1, KRT9, SPTBN1, TUBB4B, CTSC, APEH, ATP6V1B2

Column: JEX2-3-e70021-s006.xlsx-Supplementary_Table_7-Unnamed_1
Genes (453): CAPN2, GNAI2, FLOT1, DYNC1I2, QDPR, HADHB, LAIR1, CALM3, PSAP, CTSB, KRT19, FTH1, RAB14, MSN, GGT1, SPTA1, COPA, SRRM2, ATP6V1C1, ACTB, HSP90AB1, EZR, CCT8, RNPEP, CHGB, ENO1, MARCKS, RAB5C, JCHAIN, BKGD, PKM, CBR1, PTPRJ, CTSD, ADH5, GNB1, TMEM256, ATP6AP1, KIF5B, YKT6, ARPC1B, CHMP1B, LGALS3, PGD, ANPEP, WDR1, ACTR3, S100A6, VDAC2, PGK1, HINT1, APOE, GFAP, IQGAP2, ANXA3, SOD1, ABHD14B, DEFA3, STX3, EHD1, DCXR, SERPING1, CRYZ, FKBP1A, CAPG, MPST, PLCD1, TBC1D10A, ITIH4, CCT5, LPA, VAT1, ALDH7A1, CA4, MME, AKR1B1, STK24, NIBAN2, RNH1, MAP4, NAPRT, NEFH, SPTBN1, MYH10, NAGK, CD2AP, AMBP, MYH14, EPS8, GOT1, VIM, RTN1, ACTG1, YWHAZ, GLRX, BROX, SMC1A, LGALS3BP, CALB1, SERPINC1, LMAN2, TKT, AHSG, PCBP1, ALDH9A1, ATP6V0A1, THY1, KRT10, CTTN, CA2, MAPK1, LTF, NDRG1, EEF2, CCT2, FGA, IQGAP1, SERPINF1, SCPEP1, TPP1, MYO1D, AKR1A1, RAB21, BASP1, CAND1, ALB, S100A11, PHPT1, LAMP2, GDA, TF, SYNE1, GDI2, DYNC1H1, ABCB1, CHMP4B, MARCKSL1, ASS1, IDH2, ALDH1A1, ATP6V0D1, PFN2, STXBP2, LRP2, GAPDH, HIP1R, ATP1B1, RRAS2, STOM, BDH2, VASN, PRDX1, KRT9, RPS14, GNG5, APOA1, GPX4, SPTB, TKFC, UBA1, PSMD2, SPTAN1, GNAI3, APOD, CLIC4, SRC, DST, MYO1C, TXNDC17, COL1A1, TPI1, CNDP2, KRT6A, MPO, TMSB4X, GM2A, TCP1, RAB7A, ACY1, SDC4, MAT2A, HEBP1, HSPA5, B2M, SELENBP1, ANXA11, DBNL, GSR, PARK7, ATP1A1, FBP1, PPP1R12A, PPP1CB, OLA1, EFEMP1, SEPTIN9, S100P, TTR, FN1, APEH, ATP6V1A, EHD4, HSPA8, RPS27A, MACF1, AZGP1, CLTC, MAP1A, MTHFD1L, GCN1, NHERF2, PLG, SLC12A2, CD5L, MYLK, KRT18, AHCY, RHOG, AGT, ACTN4, HBB, GNA11, CAPS, ALDOA, CSTB, PRDX2, RPL18, A2M, STK39, RAB2A, H1-5, SHMT1, BAIAP2, ANXA5, CAT, AHNAK, COL3A1, PAFAH1B2, TSG101, HSPB1, PI4KA, ALDH1L1, DSP, FASN, PGM1, HSPA1B, IST1, ACTR2, BLVRB, MYOF, CHMP2B, PHGDH, GNG12, GSS, HSP90AA1, VDAC1, ATP6V1B2, GC, MDH1, ANXA1, ARPC3, EPS8L2, ARHGDIA, GPRC5B, SPAG9, PFKL, CHMP5, STXBP1, AKAP13, ATP6V1E1, CD59, TOLLIP, ATP5F1A, ANXA6, FGB, GNAQ, KPNB1, GSTM3, ANXA4, CCT3, ARPC1A, PRKDC, KRT2, LRP1, GNB2, CAP1, CAPN7, KRT1, LDHA, ACLY, PSMA1, SERPINA5, HPX, TWF1, YWHAE, GAA, HUWE1, DDAH1, IGLL1, SIRPA, AGRN, COL6A1, AARS1, CRYL1, PTGDS, PPIA, GOT2, FGG, PPIB, TLN1, FLOT2, UCHL1, ACO1, CNP, FLNA, RAB5B, AP2M1, GLOD4, ANXA2, PLEC, PYGB, KNG1, MVP, SERPINF2, YWHAQ, HP, HSP90B1, PGLYRP1, RAB10, TAOK2, SLK, CFL1, PRSS1, SLC25A3, SERPINA1, VCL, SOD3, DCD, ATP6V1H, MBP, LMNA, MIF, MASP2, FABP3, CPNE3, PGLS, GGH, LAMP1, ARPC4, MTHFD1, CAPZA1, YWHAG, NPC2, SDCBP, S100A8, SNAP23, CAPN1, CORO7, TGM2, TJP2, FABP5, SERBP1, GPI, PEBP1, PRKCA, LAMTOR4, CANX, MYH9, UBL3, AQP1, SERPINA3, CRYM, JUP, MYO1B, COL1A2, ASAH1, GRB2, MGAM, PACSIN2, PDIA4, C3, KRT5, CLIC1, FLNB, PLS3, RALA, CAPN5, IDH1, CLU, HSPA2, LDHB, DPP7, PSMA3, VTN, KRT14, TPR, RDX, CYFIP1, OTUB1, CKB, TTN, MYO6, PRPF8, HBA1, ALDOC, APOA4, USP5, VCP, TUBB4B, MAL2, FBN1, SLC44A2, GSN, RPL13A, PFN1, HDLBP, SORD, ANXA7, DSTN, VAMP2, GNAI1, USP14, YWHAB, TSTD1, RAB8A, PRDX6, CAPZA2, ARPC2, SLC4A1, KRT8, SPP1, NHERF1, MAP1B, RAN, SERPINB1, H1-0, PODXL, YES1, CCT6A, CMBL, PDCD6IP, ATIC, PCMT1, PDIA3, APOB, UGP2, S100A9, LRG1, GNAS, TAGLN2, CDC42, RPL11, DPP4
